Paper: PMC6343723
Source: Rummagene, which extracts columns of genes from supplementary tables. Genes are given as human symbols even where the study used another organism, and not in the table's order.

Column: kcbt-20-02-1523849-s001.docx-0-ABL1
Caption: Supplemental Material
Genes (20): ARID1A, AKT2, BCL2A1, AKT3, ATR, ARAF, BCL2L2, ALK, BCL2, ATM, BCL6, BCL2L1, AR, ARFRP1, ABL2, AURKB, AURKA, AKT1, APC, BAP1

Column: kcbt-20-02-1523849-s001.docx-0-BRAF
Caption: Supplemental Material
Genes (20): CCND2, CARD11, CCND3, CDH5, CDH1, CDKN2C, CD79B, BRCA1, CCNE1, BRCA2, CDK4, CDKN2B, CCND1, CDK8, CD79A, CDK6, CDH20, CDH2, CBL, CDKN2A

Column: kcbt-20-02-1523849-s001.docx-0-CEBPA
Caption: Supplemental Material
Genes (20): EPHA3, EPHB6, CHEK2, CTNNB1, EPHB1, ERBB2, ERBB4, CRKL, CRLF2, EPHA7, ERCC2, DNMT3A, EPHA5, EPHB4, ERBB3, EGFR, EPHA6, DOT1L, DDR2, CHEK1

Column: kcbt-20-02-1523849-s001.docx-0-ERG
Caption: Supplemental Material
Genes (20): FOXP4, FGFR3, GUCY1A2, GNAS, ESR1, GATA1, FLT4, FGFR1, FANCA, FBXW7, ADGRA2, HOXA3, GNA11, FGFR2, FLT3, GNAQ, FGFR4, FLT1, HRAS, EZH2

Column: kcbt-20-02-1523849-s001.docx-0-HSP90AA1
Caption: Supplemental Material
Genes (20): IKZF1, INHBA, JAK2, LRP6, KIT, IGF2R, JAK3, KRAS, JAK1, IRS2, LRP1B, IKBKE, IDH2, KDR, JUN, LTK, KDM6A, INSR, IDH1, IGF1R

Column: kcbt-20-02-1523849-s001.docx-0-MAP2K1
Caption: Supplemental Material
Genes (20): MYCL, MSH2, MLH1, MPL, MEN1, MET, MUTYH, MTOR, MITF, MCL1, MAP2K2, MDM4, MSH6, KMT2A, MAP2K4, MDM2, MYCN, NF1, MYC, MRE11

Column: kcbt-20-02-1523849-s001.docx-0-NF2
Caption: Supplemental Material
Genes (20): NTRK1, NOTCH1, NPM1, PRKDC, PDGFRA, NTRK2, PIK3R1, NTRK3, PAX5, PDGFRB, PAK3, PLCG1, PIK3CG, PKHD1, PHLPP2, PTCH1, PTCH2, NKX2-1, PIK3CA, NRAS

Column: kcbt-20-02-1523849-s001.docx-0-PTEN
Caption: Supplemental Material
Genes (20): SOX2, SMARCB1, SMAD4, RB1, RET, RUNX1, STK11, STAT3, SMAD3, SOX10, SMARCA4, PTPN11, SRC, SMAD2, RAF1, RARA, RICTOR, SMO, PTPRD, RPTOR

Column: kcbt-20-02-1523849-s001.docx-0-SUFU
Caption: Supplemental Material
Genes (13): TGFBR2, TSC1, TNKS, TET2, USP9X, TNFAIP3, TP53, TBX22, VHL, WT1, TSC2, TNKS2, TOP1

Column: kcbt-20-02-1523849-s001.docx-2-ABL1
Caption: Supplemental Material
Genes (25): BCL2, AURKA, AKT2, ARFRP1, BRAF, ATRX, BCOR, ALK, ARID2, AURKB, AXL, BCORL1, APC, BLM, ATM, BARD1, ARID1A, ATR, BCL6, BAP1, ASXL1, AKT3, ARAF, AKT1, BCL2L2

Column: kcbt-20-02-1523849-s001.docx-2-BRCA1
Caption: Supplemental Material
Genes (26): CHEK2, BTK, CDKN2B, CCND2, CDK4, CHEK1, CCND3, CD79B, CARD11, CDK6, CTNNA1, BRCA2, CDKN2A, CD79A, CCNE1, CCND1, CBFB, CDKN2C, CDK12, BRIP1, CDC73, CDH1, CBL, CDK8, CDKN1B, CEBPA

Column: kcbt-20-02-1523849-s001.docx-2-CHUK
Caption: Supplemental Material
Genes (26): CTNNB1, CRKL, EZH2, DDR2, DOT1L, ERBB4, ERBB3, EMSY, EP300, EPHA5, CIC, CREBBP, DAXX, CRLF2, TENT5C, CTCF, EPHB1, ERG, ESR1, AMER1, CTNNA1, EPHA3, ERBB2, CSF1R, EGFR, DNMT3A

Column: kcbt-20-02-1523849-s001.docx-2-FANCA
Caption: Supplemental Material
Genes (26): FANCL, FLT1, FANCD2, FGF4, FANCC, FANCF, FANCE, GID4, GATA3, FOXL2, FLT4, FGF3, GATA2, FGF19, FANCG, FGFR3, FGFR4, FGFR1, FGF10, FGFR2, GATA1, FGF6, FGF14, FBXW7, FLT3, FGF23

Column: kcbt-20-02-1523849-s001.docx-2-GNA11
Caption: Supplemental Material
Genes (26): JAK2, JAK3, ADGRA2, KDM5C, IRS2, KDM5A, GNAQ, IL7R, GSK3B, IDH1, JAK1, JUN, KEAP1, IKZF1, INHBA, GNA13, HGF, KAT6A, KDM6A, HRAS, IKBKE, IDH2, KDR, IRF4, IGF1R, GNAS

Column: kcbt-20-02-1523849-s001.docx-2-KIT
Caption: Supplemental Material
Genes (25): MSH6, MPL, MDM4, MYC, MET, MUTYH, MDM2, MAP2K2, MED12, MAP3K13, MAP3K1, MTOR, MITF, MAP2K4, KMT2A, LRP1B, MEF2B, KLHL6, KRAS, MSH2, MEN1, MCL1, MRE11, MAP2K1, MLH1

Column: kcbt-20-02-1523849-s001.docx-2-MYCL1
Caption: Supplemental Material
Genes (24): PAX5, NTRK1, NRAS, PAK3, PALB2, PRDM1, NFKBIA, NF1, NUP93, PIK3CA, PIK3R2, NOTCH1, PDGFRA, NTRK3, NTRK2, PIK3CG, NOTCH2, NKX2-1, NFE2L2, PDK1, NF2, PIK3R1, PDGFRB, NPM1

Column: kcbt-20-02-1523849-s001.docx-2-PRKAR1A
Caption: Supplemental Material
Genes (25): RAD51, SMAD4, RUNX1, RB1, RARA, RPTOR, SPEN, RICTOR, SPOP, RAD50, SMO, PTEN, SOX2, SF3B1, SMAD2, RNF43, RAF1, PTPN11, SMARCA4, SMARCB1, RET, PRKDC, PTCH1, SOCS1, SOX10

Column: kcbt-20-02-1523849-s001.docx-2-SRC
Caption: Supplemental Material
Genes (19): VHL, STAG2, TP53, ZNF703, STK11, TSC2, STAT4, WT1, XPO1, CCN6, TGFBR2, TNFRSF14, TOP1, TET2, SUFU, TNFAIP3, ZNF217, TSC1, TSHR

Column: kcbt-20-02-1523849.nxml--Gene_alteration
Caption: that TP53 is the most frequently altered gene, followed by the PI3K pathway-associated genes11,17 (**Table 3**)  Comparison of genomic alteration frequencies across different genomic profiling studies in prostate cancerStageTP53PTENTMPRSS2 translocationMYCPIK3CAAPCBRCA2BRAF
Genes (36): CDKN2C, ERBB4, BRCA1, FLT1, CDKN1B, RAF1, FGFR1, FLT4, APC, CDK4, HRAS, NF1, MSH2, CDKN2A, ERBB2, AKT1, ATM, PIK3R1, KRAS, MSH6, FGFR4, ERBB3, PTEN, CCND1, BRAF, NTRK3, PIK3CA, NF2, PTCH1, FLT3, FGFR2, KIT, NTRK1, BRCA2, CDK8, CTNNB1

Column: kcbt-20-02-1523849.nxml--Unnamed_0
Genes (8): PTEN, APC, MYC, PIK3CA, BRCA2, TP53, BRAF, TMPRSS2
